Source: Rummagene, which extracts columns of genes from supplementary tables. Genes are given as human symbols even where the study used another organism, and not in the table's order.

Genes (10): IL10, IL13, IL18, IL2, IL22, IL27, IL4, IL5, IL6, IL9
Column: fonc-11-705562.nxml--Cytokine
Caption: irrespective of the presence or absence of a macroscopic tumor (Supplemental Figure 7 and **Table 6**)  Intra-group variability in secretion of cytokines involved in Th1, Th2, Th9, and Th17 signaling from initiated colon tissue from tumor-free and tumor-bearing Apc+/Min-FCCC miceGM-CSFGro alphaIFN gammaIL-1 betaIL-2IL-4IL-5IL-6IL-9IL-10IL-12p70IL-13IL-17aIL-18IL-22IL-23IL-27TNF alpha

Paper: PMC8429936
